Paper: PMC13213534
Gene lists read by software from the paper's tables and supplementary files (Rummagene). Names were converted to human gene symbols, whatever the organism studied; row order is not kept.

Column: v1.xml-Table_1-Disease_name; v1.xml-Table_1-Defective_gene
Genes (13): ATP13A2, CLN3, CLN5, CLN6, CLN8, CTSD, CTSF, DNAJC5, GRN, KCTD7, MFSD8, PPT1, TPP1
